Paper: PMC11313846
Gene lists read by software from the paper's tables and supplementary files (Rummagene). Names were converted to human gene symbols, whatever the organism studied; row order is not kept.

Column: sciadv.ado0636_sm.pdf-3-Protein_ID
Genes (24): ACADL BRWD1 BRWD3 CCNK COPB1 EXO1 GALC GALNS HPS1 MIB1 NCBP1 NEK9 NR1D1 OR6N2 PAX4 PDS5A PHIP PNISR PRC1 PRRG4 RAB34 RRM2 TRPM8 XRN1
